Paper: PMC12702183
Source: Rummagene, which extracts columns of genes from supplementary tables. Genes are given as human symbols even where the study used another organism, and not in the table's order.

Column: mmc3.xlsx-Table_S2-Unnamed_1
Genes (754): SNRK ENG MTRF1L HOXC11 PUM3 GJB6 MRAS WASF3 AMBRA1 RASL11A ALDH2 PABPC4L ALOX5 CNTN1 AKR1C3 TMTC2 HMGCLL1 BTN3A1 ANKRD22 HSD3B7 PGBD5 S1PR5 LMBR1L RBM38 C1orf21 PLAA CARD6 IFIT1 PRPF40B C17orf107 LHFPL6 PKNOX2 FOXN4 GSTA4 TLR3 LRP1 PSTPIP2 FBXW4 SLC39A14 NRP2 CD83 APOL4 A4GALT LIMS4 NPTX2 KCNJ5 C1orf115 PIK3C2A B3GNT2 STXBP6 FGF18 SUSD5 RIC1 NSUN3 TMEM184A DLG1 PGPEP1L SHC2 BTBD1 UBR3 AKR1C2 KCTD15 KREMEN1 KRT80 MARK1 GALNT9 PTH1R THSD1 DISC1 ZMIZ1 STON1 LIMS3 PELI3 HLTF FGFRL1 ARFRP1 TNFRSF19 FGD5 CARD11 C14orf132 PDE5A STEAP4 ST3GAL1 USP12 SLC6A17 VGF COL23A1 RAP1GDS1 ME3 PPP1R3D PXDN ZNF91 STARD5 ENPP3 OAS1 HS3ST3B1 ISM2 LYPD3 KIF21B SACK1B SYN1 CISH CAPG SNED1 PRKAR2A DOCK9 KCNC4 UGGT2 FOSL1 DGKQ MTAP ADGRF5 CRYZ TAGLN2 IVL CABLES1 CORO6 ANKRD2 LIN28A KRT16 TMEM37 CCDC51 MAGEC2 ELMO3 ATG16L2 SLC22A23 INHBA SV2A SLC16A14 FIBCD1 THBS1 SLC39A2 MAOB FOXC1 EFS MT-ND6 CNTN5 CISD1 MUC20 PBX3 TUBA4A VSIG10L LEF1 SLC27A3 PROCR SLC30A3 RAB15 OAS2 CA8 VPS13C SLC67A1 CHDH MOCS1 SSTR2 CEACAM1 SLC5A3 GPR83 HTR1D FCHSD1 PTPRR NLGN4X S100A1 HUWE1 SACK1A KLC4 FRAS1 UST TYW3 TSPAN7 RNF223 S100A7 LRPPRC RESF1 PITRM1 WFS1 MKKS ADGRD1 CLN5 RPSA2 CDON MDM2 ECHDC2 ST3GAL2 AEN CDA ADGRV1 ATP8A1 ID1 ZNF621 CACNB3 DRC11 ARHGAP31 TBKBP1 ATP11A LY6K SPRR3 MGAT5B TBX3 FAM241B TRIM63 GNAL VPS13B DNALI1 GSDMB CWH43 ACP5 LPAR6 ABCC4 PID1 MUC4 ING4 ETS1 MICAL1 DCHS2 PPP2R2C CSF1R ASTN2 CDC14B PRKAA2 NKX1-2 NCOA7 TINCR CYP1B1 CAVIN1 ARHGAP21 PRSS23 DNM3 GOLGB1 BATF ASAP3 AFF2 BCAT1 DOC2B CGNL1 KLK6 ISL1 FOXQ1 RHPN2 GPC6 ENTPD1 HOXC10 MAL LAMA3 SALL4 NCAM2 MAGEC1 PGGHG RNF125 ATG13 SHPRH MYO10 BTG2 RASSF8 CRIM1 CMPK2 DDR2 GSDMC SMARCA2 MYZAP KMT2C SATB1 MYO6 KLHL17 MAPK8IP3 RBP4 PCDHB12 ZNF184 SYCP2 NGF TNFRSF10D BIRC7 FAM193B PKP1 TMPRSS13 DCDC2 AGR2 RHPN1 STXBP1 PDLIM1 SPINK5 SDC2 SLC37A2 LAMC1 SAMD4A AMIGO2 SGCG SYT17 SMIM5 GATA3 DUSP4 ZNF692 MN1 MED10 SLC1A6 HS6ST3 NRXN3 CACNB4 MT-ND5 CORO1A IQGAP2 ACBD7 ANG SYT3 JAG2 CNTN4 VPS13A ALDH1L1 CPA4 PITPNM3 RPS6KL1 PTGES PCK2 VANGL2 ENTPD3 RRBP1 PNMA2 ANKRD28 RTN4RL1 KCNS3 FBXO32 PHC1 EVC2 ZNF778 OPHN1 SYTL4 SP5 DACT2 ZNF334 TMEM108 FAM171A2 CDH2 IRF9 BLCAP DPYSL2 PRUNE2 SEMA3A GBGT1 NNMT CAMKK1 SLU7 SYNE2 SHROOM2 SNX25 FBLN5 PDE3A IFIT3 HEG1 MALL NDUFB9 GPR39 HINT3 DYNC1H1 FAM241A RASSF5 USP9X CFB ABCC3 PRKX IRF7 LIN28B CCS NPNT IFT74 ODAPH LHFPL2 GBP1 GBP5 ZNF114 FZD5 LAMA5 FA2H PDZD4 USH1G SLIT3 PKDCC METRNL TMC8 RECK IFI16 HIP1R ARHGEF40 IRX3 SLC6A2 ARMCX2 HAPLN3 NEURL1B ZNF197 SNCAIP TRIM36 RASSF9 ARL4C C5orf63 RPS6KA6 CYRIA RNF222 RTN4R SOX3 ROBO3 TNS1 PRDM8 FREM2 MRPL55 UBE2QL1 CCN3 GAS7 KDM4C BAG2 PPFIA4 TZMP1 P3H2 GAL3ST1 DNAH2 PAQR8 CHRM4 NDRG4 LMTK1 SEMA5B DTX2 ABCC6 TENM1 CHGB AKAP12 RNASE1 SYDE1 CALB2 EPHA4 TCHH NRP1 CAMK1D PLXDC2 CACHD1 GDPD3 SOX4 NKD1 CACNA1B LRRC20 ADRA1B HERC2 HPSE FLNC CTNNAL1 BEX3 TP53INP1 STT3B MTSS1 ITPRIP GOLT1A CST6 PSCA NACC2 NR1H3 NOTUM LIMS1 STOX1 IFNLR1 APBA2 OSR1 MAGEE1 LRP6 RASGRF2 RUNX2 IL22RA1 MSLN SPACA6 USP21 F5 OPN3 C19orf81 CPLX2 CRLF1 RNF144A KANK1 PRELID2 HR TANGO6 SLC16A4 GRIA2 VGLL3 MDN1 SPOCK2 MSX1 CHN1 CNGA1 DENND5B BEX1 MAGEB1 CRABP1 SYF2 ALOXE3 NFE2L3 LAMA1 SLC16A7 TF GRAMD1B ARHGAP1 OAS3 NTS THSD4 PGLYRP4 CAB39L SP140L CD8B LRP2 NECTIN3 VIM SH3BGRL FRZB GCLM PRRX1 NPW SIDT1 RRM2B COL26A1 TYRO3 CHLSN NRN1 COL1A2 GPR155 NKD2 PRDX1 MAGEH1 GREM2 SLC60A1 RNF182 BCL6 KRT5 JSRP1 LPIN2 PPP1R16A TWIST1 LPCAT3 ARMC7 BACH2 KCTD17 MBD5 WNT11 KRT17 ARK2C SYNGAP1 CACNA2D3 BCAS1 ADAMTS7 PLCG2 DPP8 FGFBP1 CALHM2 BAIAP3 AFF4 FSD1L FRY SERPINF1 COL4A1 FSBP FRMD5 LOXL3 NBEAL1 PKHD1L1 STMN3 ALDH1A2 DENND5A AKAP9 MSI2 MNX1 PIGR ZDHHC14 MAGEB2 HS6ST2 FRRS1L SYPL2 C1orf226 KIAA0040 RORA CDH12 INTU IL18 NOS1AP C21orf91 STIM2 SNAP23 TAF1A PRKG1 MT-ND3 SEMA3B MPV17L ZNF329 ZNF354A CLMP HDAC6 DNER DYSF MKX CCNG1 LAMA4 TMOD1 CLIC5 SYNE1 RCL1 ELF5 KANK4 MGST3 MLKL SLC9B2 LRATD1 UNC13D PRKAB1 E2F1 PACSIN3 PRRT3 ANKRD1 TCEAL5 IL1RN ACSL1 FBLL1 AEBP1 TENT4A ARHGEF5 NID2 KCNH7 BIRC6 MOB3B SDC1 CAPN5 FNDC1 SLC7A2 MGP FBN2 IPMK MB SLC35F3 SEMA3E TNFRSF10C C2CD4A TMEM40 MLPH PHIP PCDHB8 ADRA2C OLFML2B RHOBTB3 COL27A1 KIAA1143 ABCA13 PROM2 CRACDL B3GALT4 MTARC2 BCL6B MMP17 COL4A2 SPRR1B ZNRF3 MET ADAM23 RSAD2 SINHCAF DOK5 ATM LONRF2 SORBS2 SATB2 ABI3BP CFAP97 ATR PRKDC HOOK3 FXYD5 ID3 GPRIN2 MYBPC2 PARD3B JHY RERG GCOM1 KLHL42 CSN2 RIMS1 PIP5K1B KRT81 IRX5 OTUD3 PRXL2C CNTNAP2 THBS3 ARHGAP5 IGFL2 PSRC1 CDK6 XRN1 CRYBG2 SRPX UNC80 DMBX1 LUZP2 CREB5 AKAP13 MTMR11 SLC38A4 ANK1 LURAP1L NRCAM CUX1 RGCC GCNT2 SRPX2 RYR2 CPQ PDCD4 H1-10 ITPRIPL1 MAP4K4 CERK SAMD5 CDYL2 JAZF1 EFNA4 UPK1A MPDZ WDR53 CSF2RB CCDC74A CACNA1I PCDH15 UGT8 FUT8 PPM1L CIT TSPAN2 BNC2 MARVELD1 COL1A1 CRISPLD1 SLC6A20 TRNP1 GLCE SACK1F RNF19B ECM1 ST6GALNAC3 TMTC1 LDLRAP1 TBCC TMEM64 SYTL5 DYRK3 BCL2 IFI44 SLIT2 RCOR2 SEPTIN11 ALDH3B2 TM4SF1 HS3ST3A1 ADAMTS18 TAC3

Column: mmc4.xlsx-Table_S3-PG_Genes
Genes (930): DNAJB11 PLCL2 CHGA KIF2C DCAF7 HK1 UQCC1 LDHAL6B ENPEP CLSTN1 PLCB3 STARD5 COPE SETD3 ARMCX3 SLC8A1 FMR1 RNASEL RPS15 CD81 DDI2 EMILIN1 AASDHPPT PKP2 RNF20 GULP1 NCK1 MYBPC1 MTARC2 QPCT PNMA1 CAMK1D VDAC2 FDX1 CP NME4 UGP2 UEVLD ATP1B3 IFRD2 PRKAG1 SF3B6 CMTR2 AKR1C3 NPEPL1 KDELR2 NMRAL1 NAP1L1 MAN2C1 ACTN3 CUL7 CDKN2A RCN3 EPS8 ITCH MYH3 NCEH1 STAU2 MVK UCHL1 ZC3H15 RPE CLDN1 SLC4A1 PGAP6 ABCF2 DGKQ LAMA1 NTMT1 ARSA SVIL PLS3 UBQLN1 AGR2 ACSL1 HERC2 MSX2 TBC1D9B AMPD2 SMNDC1 FAM20B TBC1D7 UCHL3 LMF1 ARPC4 ANPEP CASK RNPEP ACAT1 HS3ST1 ADA PDCD5 CEMIP DGKE COL4A2 MCMBP CNNM3 C4A BMP1 MAP3K11 SNTB1 RNF149 UBE3D ADSS2 BAZ2A H1-3 APOL2 KANSL3 SGPL1 LXN PPM1F RHOG COL15A1 TLE3 RAP1A ATP5F1C GLOD4 NOP56 SF3B1 NSDHL EPHX2 MT-CO1 STOM LCP1 XPNPEP3 CAPN6 RRAS2 LAMA3 ACBD6 NXT1 AGO2 C8orf33 CAB39 GYG2 NOP9 PICK1 SH3BP1 SORL1 JPT1 RAB8A GDI2 TIMMDC1 PXDN UPF3A ADAM15 KDELR1 ROCK1 GLUL OAT CHORDC1 USP28 FBXO17 RBM4B PPP1R8 CRIP1 ARL13B TJP3 EHD2 HSPBP1 CYB5R1 ELOB ANXA1 NIPSNAP1 LIG4 ZC3H7B CPM UBE2O HSD17B10 RNASEH2A PCIF1 TMOD2 SRL USP10 XRN1 EHBP1L1 SMAP1 GEMIN5 CBX8 IL4I1 PYROXD2 IDI1 GGT1 POFUT2 UBXN1 BPNT1 LMNB2 EFEMP2 PXDNL RYR1 SOD1 HAUS5 NDUFS3 ATP11B SH3GLB1 ATOX1 ERO1B ACTR1A USP13 CHST3 LYPLA2 STAT3 NAPA MRFAP1 TLCD4 ISOC1 RNF114 SF3A2 DNAH8 HNRNPF CHD1L COL4A1 LARP7 NUDT14 GPX8 NMT1 BKGD MED9 C1GALT1 DARS2 MAGEA8 DSG2 PFDN5 RBMS1 CDK5 ZNF217 TPD52 ACAD11 CYB5A GYG1 CTNNAL1 GPX1 ENDOD1 ATP2B4 FNTA GPX4 UNC93B1 COMMD6 PFDN4 CFI EARS2 SYS1 RHOC UTP20 NFS1 TRPT1 DDR1 SAE1 IVD ATXN7L3B COTL1 CASP3 HS6ST1 FTL SNX27 POLR3K NECTIN4 VPS4B RAB8B PHB1 PRAF2 FER PA2G4 ESRP1 PYGM RNASEH2B OXCT1 SPATS2L CCNC PICALM MYO5B GPC6 DPCD LPCAT4 SIPA1 DTNB THOP1 SNX6 IFT88 CYP1B1 ARHGEF10 BLVRA EFTUD2 FRMD4B PTPRC TSPAN4 THOC3 VPS29 SRPRB SNX3 GNB5 THNSL1 UBA5 ZNRD2 TTN EFEMP1 WASF1 PCBD1 SHTN1 STAU1 RPP25 POMK TGM2 MCCC2 LPIN1 CD151 RACGAP1 ADSL RNF26 RRAGC MAP3K20 CTSZ GSTM3 PDIA3 UIMC1 TAF12 SENP1 LSS HIKESHI WLS ECT2 SSBP2 KIF4A USP40 ELAVL1 PPME1 DUS2 BAIAP2 SLC16A3 TMEM43 SYMPK POLR2D NT5DC2 BOLA2B MTREX OLFML3 SLC25A12 RP2 CORO1B RETSAT HBA2 MAPK1 TTC38 ISCU AACS AKAP5 GNL3 NYNRIN MTFP1 NOLC1 CALCOCO2 SEC14L2 STXBP5 GNPNAT1 NECTIN1 L1CAM ERLEC1 IPO5 NOC3L NUDT19 CLIP1 PRKAA2 LRP6 FBLN2 INSR XPO7 YES1 ATP11C ALDH9A1 RAB38 GLO1 AKR7L GLRX5 ARAP3 GALE SNRPD3 MOGS IDH1 REXO2 SFRP1 PFDN6 GSS CPSF1 RNF123 EFHD1 CDC34 BICD2 TMED5 TINAGL1 CSPG4 RBM12B ASH1L FRAS1 MAPRE1 SERPINB5 SAFB2 PPP1R12A POTEI FANCB ADIPOR1 PIP4P1 SSR1 CEMIP2 ANXA2 MFGE8 ANK2 EIPR1 PRMT1 PDK1 PPIF NDRG2 RO60 COA6 CPT1A SPAST RING1 KANK4 THBS4 NUDT3 ME2 INPP5D DLGAP5 KMT2A RANBP9 CYP11B2 SMARCA1 KCTD12 SBDS SRPRA SLC35F2 UBE2E1 HOMER1 ODR4 MAPKAPK2 RTN1 GPCPD1 EIF4A2 MPP7 GNAO1 BTN3A1 ATF7 NOL3 FRMD6 MYH10 EIF2D RALGPS2 ATP6V1A TF TDRKH RGL2 MYOM1 RNF40 MSRA DNAJB6 NENF ANKRD22 FGB NOP58 RAB18 FZD6 ITGB2 ANP32E MAT2A LOXL2 AEBP1 RAP1B ATG7 UTP4 OS9 RALY CLN5 SP1 ALDOA PKN2 TNPO3 SLC12A2 DIP2C SF3B4 TARDBP WBP2 CYP2S1 COIL MRC1 CC2D1A RAB7A PIP4K2B CYP51A1 PPA1 RCC1 IDH3G CYBB CEP350 ARL10 BOLA3 NOP16 PDLIM1 ANAPC15 SULT1A2 ERLIN1 RCBTB1 NARS1 MRPS28 STRBP PAK4 CSTB NFYB PRPF31 METTL16 SDAD1 FBLN1 ARAP1 STAM RDH13 TRABD DDX52 PHF8 DDX41 KLC2 TMEM214 TMED8 TAX1BP1 CKM POLR2C HPRT1 SYNGR2 AASS PABPC4 OGDHL TAPBPL TOR1AIP1 STBD1 CACYBP IL18R1 ACSS1 ALDH1A2 CORO1C KIDINS220 LAMA4 CDC123 RABIF ARG2 RPS7 ALDH1A1 GGA1 RPL27A TXN ABL1 ZNF668 GLIPR2 QDPR PNMA6A ADPRM PLXNA2 ZNHIT6 NAB1 INO80 FNBP1L VRK1 ACTR1B BRPF3 TBC1D10A ITGB3 PLTP FARSB GOSR2 OXR1 NAAA MKI67 SUB1 ANXA3 RRBP1 TUBA1C ADPGK RWDD1 SPARC CMTM6 CILP2 CAPZA2 DDX46 H2AX HACL2 PPCS OSGEPL1 NTAN1 MIEN1 POGLUT1 SLFN11 FTH1 PDXK CYB5B VPS26C NCAPH ARHGAP28 THOC1 FLNC HSPA4L IFT25 AP1M1 LANCL2 MRPL20 ATP5PO STAMBP PDCL PTGES3 FABP5 LRP10 CHMP2A PSME2 TMT1A CRYZ UQCC3 CA8 NKRF GGCT DNAJA3 PIK3C2B PLS1 RWDD2B SF3B2 STK3 TMEM192 RNF14 CPXM2 SEMA3B CCNT1 LMO7 P4HA1 KBTBD8 PRKD2 GSTP1 HAUS4 BCAS2 EXTL2 IMPDH1 TAB3 TXNDC17 BAG3 WWC2 ARIH2 FUBP3 HELB OPTN MFSD6 SLC25A4 KIF14 WDR48 HINT2 PDE4DIP PDE1B MTSS2 LRBA PDLIM3 DYNLL1 SNCA HMCES SDHAF4 HMGB3 SCARB1 HEMK2 MRPL4 NEK7 GEMIN7 GCAT BCHE CHMP1A AKR7A2 MAT2B ANKLE2 UROS SAR1A SQSTM1 DCXR HPX SMN2 VPS28 SPINT2 FAM120A PTGES2 VPS26B PTS MTCL2 ILRUN VPS37B GPAT3 RPA3 MUC15 GMPR2 METAP2 RSU1 LIN7C EDEM3 CAMSAP2 PTPN1 PKP4 ALG12 EIF3I MXRA5 NEMP1 RPN2 F11R DDX21 PITRM1 COX16 CASQ2 DECR2 DHCR7 PAPSS2 ACOT7 QPCTL SEMA3C PDCD11 NAXE FABP3 BTF3L4 LAMB2 CREB1 RGPD3 UBXN6 PTX3 S100A10 ZNF280C DSP BLOC1S6 PEAK1 MVD NCAM1 CDC42SE1 RPS27A VASN SLC9A1 HTRA2 UBE2T UBE2Q1 TNIK PHAF1 CIT BCL2L1 NKAP ARAF CHAC2 ATRN UPF2 EEA1 VPS35 NUBP2 EML4 MECOM MB21D2 EP400 SRC SLC16A10 UFC1 S100A14 ABHD16A ANOS1 SCAF1 ROBO2 ACOT8 FSTL1 COPS3 GUF1 ANXA5 PUS7L AK3 ELOC MED17 PHYH ACO1 MBD3 UBE2E2 OSBP2 NLRP2 RHEB VWA1 NUFIP2 LAMA5 RPL23 MOB3B COQ9 POP4 BRIX1 HK3 UBE2N SPIRE2 DBI MDH1 PSMA6 CAPZA1 RAPGEF2 PTK7 SLC39A7 TBC1D4 SRSF3 EIF3H BSG CBR1 PAPSS1 HSD17B7 RCE1 RAB35 CTSB UTRN NDC80 PNP FN3K MYH13 LPAR2 SIPA1L2 TOM1 FYTTD1 PDIA4 APP A2M SNX16 FASTKD4 ACP3 ROBO1 MACROD1 MT-ND2 ITGA3 ZNF451 PRAME PDCD4 NDUFA13 CTNNA1 TYRO3 NARS2 HSPG2 USP14 DNAJB9 MCTS1 SGSH MSN PHC3 BAG1 TMEM167B ATP6V0D2 RRM2B CGN NCAPG ARHGEF12 WNT11 MDH2 FKBP5 MAIP1 CDS2 KIAA1217 CD36 SOD3 UBP1 TSEN15 PRKACG SERPINF2 STMN1 AKAP9 GTPBP1 PLCD1 SELENOM SERPINC1 FERMT3 SMCHD1 LOXL3 PITPNA ASAP1 AMT TRUB1 CNOT12 SMIM26 PTCD1 PHAX MCTP1 CFL2 FADS2 VRK2 ZC3H11A BCL9L SMC2 ATP5MF MYH11 ATP2A1 ASH2L DSN1 PSMD4 LAMB3 UBR2 ORC4 SLC26A2 NCKAP1L PFKP SEC63 G6PD TXNRD1 CARMIL1 SON NCAPD2 BAG2 SATB1 BIN1 ST14 COG2 KCTD1 UCHL5 NEDD8 PES1 SUMF2 NQO2 LRRC59 BOLA1 FBXL6 SNX8 RPL37A FLAD1 PAICS NUDT5 GRB2 RRP12 FOXP1 ARR3 MCL1 CPD TJP2 ASAH1 JUP NOS2 PNKP PRDX1 MYO1F CSDE1 PDGFRA ACSS2 SEMA3D
